Paper: PMC7060091
Gene lists read by software from the paper's tables and supplementary files (Rummagene). Names were converted to human gene symbols, whatever the organism studied; row order is not kept.

Column: v1.xml-Table_2-Unnamed_1
Genes (15): UGT2B15, SULT1E1, UGT2B7, CYP2C9, CYP2B6, CYP2C19, UGT2B10, CYP3A5, CYP1A1, ABCB1, CYP2D6, ABCG2, CYP3A4, ABCC2, SULT1A1
